Paper: PMC12077171
Gene lists read by software from the paper's tables and supplementary files (Rummagene). Names were converted to human gene symbols, whatever the organism studied; row order is not kept.

Column: mbio.03846-24-s0001.pdf-0-S6
Genes (8): RPS13, RPS15, RPS16, RPS17, RPS18, RPS19, RPS20, RPS21

Column: mbio.03846-24-s0001.pdf-1-S26
Genes (5): FAU, HTR1E, RPS27, RPS28, RPS29
